Paper: PMC8378744
Source: Rummagene, which extracts columns of genes from supplementary tables. Genes are given as human symbols even where the study used another organism, and not in the table's order.

Column: pone.0248199.s015.xlsx-Sheet1-Supplemental_Table_S10_BMAL1_targets_with_overlapping_peaks_among_samples_that_enriched_Ingenuity_Pathway_Analysis_Canonical_Pathway_Axonal_Guidance_Signaling
Caption: synuclein (Snca). Another highly enriched canonical pathway was Axonal Guidance Signaling (p-value = 4.67E-6; **S10 Table**)  BMAL1 targets with overlapping peaks among samples that enriched Ingenuity Pathway Analysis canonical pathway Axonal Guidance Signaling.(XLSX)  Click here for additional data file
Genes (43): ACTR3, ADAM20, ADAM29, ADAMDEC1, ADAMTS12, ADAMTS18, ADAMTS20, ADAMTS5, CXCR4, EFNA3, EFNA5, EFNB2, EIF4E, EPHA3, EPHA5, EPHA6, EPHA7, FZD1, GNAI1, GNG12, HHIP, ITGB1, MMP16, MYL1, NRP2, NTNG1, PAPPA, PLCL1, PLXNA2, PPP3CA, PTK2, RAP2B, ROBO1, ROBO2, SEMA3A, SEMA5A, SLIT2, SRGAP2, UNC5C, UNC5D, VEGFC, WNT2, WNT2B

Column: pone.0248199.s016.xlsx-Sheet1-Supplemental_Table_S11_Ingenuity_Pathway_Analysis_predicted_upstream_regulators_of_BMAL1_gene_targets
Caption: receptors (Unc5c, Unc5d) and netrin G (Ntng1). The most significant upstream regulators of BMAL1 (**S11 Table**)  Ingenuity Pathway Analysis predicted upstream regulators of BMAL1 gene targets.(XLSX)  Click here for additional data file
Genes (525): ABCA1, ABCA2, ACAT1, ACAT2, ACER1, ACKR1, ACSBG1, ACSL4, ACSS1, ACVR1, ACVRL1, ADAM12, ADAM17, ADAM21, ADAM9, ADCY1, ADCYAP1, ADRA1B, AFAP1, AGT, AHR, AIDA, AIP, AKAP5, AKT1, ANGPT1, ANGPTL6, ANXA7, AP4E1, APBA2, APOE, APP, ARCN1, ARF3, ARFGEF3, ARHGAP35, ARNT2, ARR3, ASIC1, ATP7A, ATP8B1, ATXN3, BACE2, BAIAP2L1, BCAT2, BDNF, BHLHE22, BLTP3A, BMAL1, BMP15, BMP2, BMP6, BOK, BRCC3, BRD2, BRS3, BSCL2, C9orf72, CACNA1B, CACNA1D, CALHM1, CALR, CARTPT, CASS4, CD164, CD38, CDK11A, CDK14, CDK4, CEACAM1, CEBPA, CEBPB, CELSR3, CFTR, CHMP2B, CHMP4B, CLCNKB, CLN5, CNGA2, CNTF, CNTNAP1, COL5A3, COLQ, COX4I1, CPEB3, CPEB4, CPT1C, CR1L, CRB2, CREB1, CRTC2, CRTC3, CSF3, CTNNB1, CTSG, CX3CL1, CXCR5, DAB1, DDC, DGAT1, DICER1, DLG1, DLL4, DMD, DNER, DNMT3B, DPP10, DRAXIN, DSCAM, DSCAML1, DUSP11, ECE1, ECE2, EFNB2, EGFR, EGR2, EGR3, EHD1, ELSPBP1, ENG, ENPP2, ENTPD7, EOMES, ERBB2, ERBB4, ERCC1, ERCC3, ERCC4, ERO1B, ESR1, ESR2, ETV5, FABP2, FANCC, FBXL2, FBXL20, FBXO11, FECH, FEV, FFAR3, FFAR4, FGF2, FGFR2, FMR1, FOXC2, FOXO1, FOXO3, FOXP1, FUBP3, GABARAPL1, GABBR2, GABRA2, GABRD, GALNS, GATA1, GATA2, GATA4, GATA6, GATM, GDF1, GDF2, GFPT1, GH1, GH2, GHR, GHRL, GLI1, GLP1R, GLUL, GMNN, GNAS, GNG3, GPD1, GPD2, GPNMB, GPR119, GPRASP1, GREB1, GRIA2, GRIA3, GRIN3A, GRK2, GRM2, GRM3, GSAP, GSTM5, GSTP1, GTF2B, GUCY2C, HADH, HAND1, HAS3, HDAC2, HDAC4, HES5, HGF, HIC1, HINT2, HM13, HNF1B, HNRNPA2B1, HNRNPR, HOOK3, HOXB13, HOXC8, HR, HRH3, HSF1, HSPH1, HTR2C, HTR4, HTT, IDE, IFITM1, IFNG, IFNL3, IGF1, IGFBP2, IKZF1, IKZF3, IL10, IL10RA, IL1B, IL6, IMMT, INHA, INHBA, INHBB, INPP5K, INS, INSC, INSL5, IRS1, IRS2, IRX5, ISL1, ITGBL1, ITM2C, ITPRID2, JAK3, JPH2, KAT5, KAT6B, KCNAB1, KCND3, KCNIP1, KCNK2, KDELR2, KDM1A, KDM3B, KISS1, KLC1, KLHL5, KRIT1, KRT3, LAMB1, LEPR, LGALS12, LIPA, LIPE, LMNA, LMO4, LMX1A, LRIG3, LRP1, LSP1, MAFB, MAP3K20, MAPK1, MAPK8IP1, MAPKAP1, MASTL, MC3R, MC4R, MCHR1, MED1, MED17, MET, MGAT4A, MKKS, MKX, MLX, MME, MN1, MPO, MRTFA, MRTFB, MSC, MST1, MYB, MYH7B, MYO1A, MYOC, MYOD1, MYT1L, NANOG, NCAM1, NECAB3, NEDD9, NEIL1, NEURL1, NEUROD1, NEUROD2, NEUROG1, NEUROG3, NFATC4, NFKBIA, NIPBL, NKX2-2, NKX2-3, NKX6-1, NPC2, NPFFR2, NPNT, NPY, NPY1R, NPY2R, NR1H4, NR2F1, NR2F2, NR2F6, NR3C1, NRN1, NRXN1, NSUN6, NTNG2, NUCKS1, OGA, OMA1, OPRL1, OSTM1, OSTN, OTX2, P2RY14, PAK3, PALS1, PAPPA, PAX6, PAX7, PBRM1, PBX3, PCSK2, PCSK4, PCYT1A, PDCL3, PDE10A, PDK4, PDX1, PELP1, PGF, PGR, PHPT1, PITX2, PKD1, PKM, PLA2G5, PLAAT3, PLG, PLSCR3, PMCH, PNKD, PNLIP, PNPLA2, PNRC2, POU4F1, PPIF, PPP1R14B, PPP1R3C, PPP1R9A, PPP3R1, PRCP, PRDM1, PRDM14, PRDM8, PRKAB1, PRKAG3, PRKD2, PRLH, PTF1A, PTGS1, PTGS2, PUS1, QPCT, QRFP, RAD9A, RARA, RASSF1, RASSF8, RBPJ, RDH5, REST, RET, REXO4, RFX5, RFXANK, RGS4, RIN1, RORA, RORC, RPS6KA3, RTN1, RUNX2, RUNX3, SAC3D1, SAT1, SATB2, SBNO2, SETDB1, SGMS1, SHC3, SIK3, SIM1, SIN3A, SIPA1L1, SIRT1, SIRT3, SKIL, SLC13A1, SLC17A9, SLC19A2, SLC25A13, SLC5A1, SLC9B2, SLITRK5, SLURP1, SMAD2, SMARCA4, SMARCA5, SMARCB1, SNCA, SNTB1, SNX5, SOD1, SOX1, SOX11, SOX13, SOX14, SOX2, SOX3, SOX4, SPAG6, SPAG9, SPTBN2, SRSF10, SST, SSTR5, STARD3, STAT1, STAT3, STAT5B, STEAP4, STMN2, STX12, SV2C, SYNJ1, TAF1, TAF10, TAF5, TARBP2, TBX21, TBX5, TCF3, TCF7L2, TDO2, TDRD9, TEAD1, TEAD2, TEAD3, TERF2IP, TGFB1, TGFB2, THBS1, TLX1, TLX3, TMPO, TNF, TNFRSF1B, TNNC1, TNR, TOM1, TP53, TRAK2, TREM2, TRPA1, TRPC1, TSHZ3, TSPAN10, TSPAN14, TSPAN15, TSPAN17, TSPAN5, TSPYL5, TTR, UCHL1, UCN, UCP1, UCP3, VANGL2, VCAN, VEGFC, VGF, VPS18, VWA8, WBP2, WNT3, WNT3A, WNT5A, ZBTB46, ZDHHC21, ZG16B, ZNF100, ZNF217, ZNF254, ZNF429, ZNF43, ZNF431, ZNF521, ZNF528, ZNF536, ZNF665, ZNF687, ZNF708, ZNF85, ZSCAN21, ZYX

Column: pone.0248199.s021.xlsx-Sheet1-Supplemental_Table_S16_Symbols_and_corresponding_genes_names_in_schematic_Figure_2_generated_with_Ingenuity_pathway_analysis_using_my_pathway_tools
Caption: names and symbols are given here and can be found with more detail in **S16 Table**  Symbols and corresponding genes names in schematic (Fig 2) generated with Ingenuity Pathway Analysis using my pathway tools.(XLSX)  Click here for additional data file
Genes (202): ABCA1, ABCG2, ACVR2A, ADAMDEC1, ADAMTS18, ADAMTS5, AKAP13, AKAP19, ANGPT1, ANKH, APP, BCL6, BMPR1B, BNIP3L, BPNT2, BRINP2, CADPS2, CARTPT, CCN3, CDH10, CDH11, CDH13, CDH8, CDK14, CDK6, CFTR, CHRM2, CNR1, COL11A1, COL1A2, COL3A1, COL5A2, COXFA4, CR2, CREB1, CRIM1, CRYZ, CST5, CTNNA2, CXCR4, CYP26B1, CYP51A1, DAB2, DKK2, DLG2, DYNLRB2, EDIL3, EFNB2, ENPP2, ERBB4, ERC2, ESRRG, FADD, FGF9, FHL2, FRMD4B, FUT8, GALNT7, GALR1, GAP43, GDNF, GFRA1, GHR, GLS, GLUL, GNG12, GPAM, GPR63, GPRIN3, GRB10, GRIA1, GRIA3, GRIN2A, HAS2, HDAC5, HGF, HPGD, IL15, IL7R, INPP4B, ITGB1, JAG1, JAK2, KCNAB1, KCND2, KCND3, KCNQ5, KDR, KLF4, LAPTM4B, LEP, LHCGR, LMO7, LPL, LTBP1, MAB21L1, MAD2L1, MAF, MAGI1, MAGI2, MAL2, MAP2K6, MAPK14, MDFIC, MDGA1, MEST, MMRN1, MYO1B, MYOF, NECTIN3, NEGR1, NEUROD6, NKAIN2, NPR3, NPTX2, NPY, NPY1R, NR3C2, NR5A2, NRP2, NUDT7, NXPH1, OLFM4, OPRK1, PBX1, PDE1C, PLA2G4A, PLXNA2, PLXNA4, PMP22, POLE4, PPARGC1A, PPP1R3B, PPP3CA, PRICKLE2, PRLR, PTBP2, PTGER2, PTGER3, PTGER4, PTK2, PTX3, RALYL, RAP2B, RARB, RBBP8, RDH10, RGS18, RGS7, ROBO1, RP1, RSPO2, RTP4, RUNX1T1, RYR2, S1PR1, SAMHD1, SATB1, SELENOP, SEMA3A, SHTN1, SLC1A3, SLC4A4, SLC6A11, SLC8A1, SLIT2, SMPD1, SNED1, SORCS3, SPHKAP, SPOCK3, SPRED2, STEAP1, STK3, TAC1, TARS1, TBC1D9, TBL1XR1, TFPI2, TG, THBS2, THRB, TLR4, TM4SF1, TMEFF2, TMEM74, TNFRSF11B, TNFSF11, TNS3, TRAM1, TRHR, TRIM24, TRPS1, UGT8, VEGFC, WNT2, WNT2B, XKR4, ZBTB18, ZFHX3, ZFPM2, ZMAT3

Column: pone.0248199.s019.xlsx-Sheet1-Supplemental_Table_S14_Downstream_targets_of_chorionic_gonadotropin_complex_CG_identified_using_Ingenuity_pathway_analysis; pone.0248199.s017.xlsx-Sheet1-Supplemental_Table_S12_Downstream_targets_of_GRIN3A_identified_using_Ingenuity_pathway_analysis
Caption: 2.76 E-14; S13 Table, and the chorionic gonadotropin complex (CG; p-value = 2.28 E-8; **S14 Table**)  Downstream targets of chorionic gonadotropin complex (CG) identified using Ingenuity pathway analysis.(XLSX)  Click here for additional data file
Genes (45): ADCYAP1, ADCYAP1R1, BARD1, BMPR1B, COL11A1, CTSG, CXCR4, EFNB2, EIF4E, ELAVL2, ENPP2, EPHA3, EPHA7, FGF9, FZD1, GASK1B, GREM2, HAS2, HPGD, ITGB1, KCNQ5, KLF4, LHCGR, LIMCH1, LRRN3, MAF, MTPN, NPR3, NR3C2, NR5A2, PAPPA, PECAM1, PKIA, PRLR, PRSS2, PTGER2, PTX3, RGS20, SLC4A4, SMARCA1, STEAP1, TAC1, TFPI2, TM4SF1, VEGFC

Column: pone.0248199.s018.xlsx-Sheet1-Supplemental_Table_S13_Downstream_targets_of_CREB_identified_using_Ingenuity_pathway_analysis
Caption: (p-value = 1.05 E-16; S12 Table), the CREB transcription factor (p-value = 2.76 E-14; **S13 Table**)  Downstream targets of CREB identified using Ingenuity pathway analysis.(XLSX)  Click here for additional data file
Genes (69): ABCA1, ACVR2A, AKAP13, BRINP2, CADPS2, CARTPT, CDH10, CDH11, CDH13, CDH8, CDK14, COXFA4, CR2, CREB1, CRIM1, CTNNA2, CXCR4, CYP51A1, DKK2, EDIL3, ERC2, ESRRG, GALR1, GAP43, GFRA1, GLS, GPR63, GRIA1, GRIA3, HAS2, HPGD, KCND2, KLF4, LAPTM4B, LEP, LPL, MDGA1, MEST, MYO1B, NECTIN3, NEUROD6, NKAIN2, NPTX2, NPY, NRP2, PDE1C, PLA2G4A, PLXNA2, POLE4, PPARGC1A, RALYL, ROBO1, RP1, RSPO2, RUNX1T1, SHTN1, SLC6A11, SORCS3, SPHKAP, SPOCK3, TAC1, TG, TMEFF2, TMEM74, TNFSF11, TRPS1, XKR4, ZBTB18, ZFPM2
